Source: Rummagene, which extracts columns of genes from supplementary tables. Genes are given as human symbols even where the study used another organism, and not in the table's order.

Genes (37): AIFM1, AIMP2, ATP5IF1, CAV1, CD14, CD83, CDC14B, CELSR1, CHRD, CHRFAM7A, EEA1, FUZ, GLP2R, GPR68, HGS, HMGA2, HYAL2, IFT56, KLF4, NFE2L3, NHERF4, NOG, NR4A3, RNASE7, SLC25A12, SLC25A44, TAF15, TGFBR1, TNFRSF1A, TOP2A, TRAF2, TTN, TTPA, TUBB1, UNC5C, UTP14C, WNT3A
Column: bt-30-1-98-supple2.xlsx-GO_BP-Unnamed_1568

Genes (37): ACTN1, ACVR2B, ACVRL1, ALG13, C5AR1, CALM1, CALR, CAV3, CCNE1, CD22, CDK2AP1, CENPU, DCHS1, EFTUD2, ELL3, FEZ2, GPR50, LOXL3, MADD, NEURL1, OR51E2, PDCD5, PDE5A, PLA2G4C, PLCZ1, PRDM6, RNF14, SART3, TGFBR2, TNNI2, TOMM40L, TP53, TRAF3, TRAM2, TRIM8, TUB, ZC3H12A
Column: bt-30-1-98-supple2.xlsx-GO_BP-Unnamed_1569

Genes (38): ACTL6A, ARL14, C5AR1, CACNA2D2, CAMK2A, CAV1, CD28, CD3E, CDK11A, CDK5RAP3, CEP290, CHRD, COPS2, CREB3L3, DCAKD, DCSTAMP, EIF4A3, FEZ1, IRS2, ITM2C, MORF4L2, NAPRT, NEURL1, NOS1AP, PDE8B, RPL23, RPS6KA4, SACK1D, SLC25A21, SLIT2, STEAP4, STX7, TCL1A, TGFBR3, TOP2A, TP53BP1, TRADD, TRAF5
Column: bt-30-1-98-supple2.xlsx-GO_BP-Unnamed_1570

Genes (38): ADIPOQ, AIMP1, AKAP1, AKR1C3, ARHGEF10, BECN1, CCNF, CNOT8, DHX38, FIBP, GDPD5, IPO4, LPCAT1, MED28, MICAL2, MOB2, NALF1, NFKBID, NLRP12, NUMB, NUP214, OLFM2, PRKRA, RND2, RUVBL1, SLIT2, SYAP1, TBC1D3F, THBD, TMEM63A, TNFRSF25, TP53, TP73, TRAF6, TRIM46, TRPA1, TSPAN14, TWIST1
Column: bt-30-1-98-supple2.xlsx-GO_BP-Unnamed_1571

Genes (38): ABCB11, ARHGEF2, ATP6V0E1, BMS1, CAMK2D, CAV2, CD27, CD80, CTR9, IL17RC, IRS2, KCTD17, KDM4A, MOB2, MS4A3, MYADM, NDEL1, NETO1, NR2C2, POTEF, RAB11FIP1, RGPD5, SACK1D, SERPINB7, SKIC8, SLC22A6, TCAF1, TCEAL1, THBS1, THOC7, TNFRSF4, TNFSF18, TP53BP1, TP63, TRIO, TSPOAP1, TUSC3, URI1
Column: bt-30-1-98-supple2.xlsx-GO_BP-Unnamed_1572

Genes (37): ACVR1, BBS10, BCL7B, CBFA2T3, CCNL2, CHRDL1, CLEC6A, GDPD5, HMGN3, HYAL2, IL33R, KL, MAP6D1, PAXBP1, PDE5A, PIEZO1, RAPGEF2, RHBDD1, RIPK1, RNF146, RNF40, RPL23, RUFY1, SACK1D, SEMA7A, SPRY4, SRCIN1, TNFSF11, TNK1, TP73, TRAF6, TSC2, TSPO, TULP1, TXK, ZC3H12A, ZNF516
Column: bt-30-1-98-supple2.xlsx-GO_BP-Unnamed_1573

Genes (37): ACTG2, ADGRG1, ADIPOQ, ALDH4A1, ARHGEF2, CAB39L, CAMK2D, CCNG1, CCR2, CD101, CD22, CD86, CRADD, DHDDS, DNAH11, FBXO38, FGF23, GEMIN7, HAP1, HAVCR2, IFT74, LCMT2, LPIN2, MYOCD, NR2C2, PHLDA2, RGS20, RIMS2, RIPK1, SERPINA6, SHARPIN, SLC33A1, STAM, THBS4, TOMM20, TXN, ZDHHC18
Column: bt-30-1-98-supple2.xlsx-GO_BP-Unnamed_1574

Genes (37): ACVR2A, ADIPOQ, AGBL4, C2CD5, C5AR1, CD28, CDK11B, CDT1, CEP290, CHRDL1, DNAJC5, EIF3F, FYTTD1, HRK, IRS2, MICALL2, MIDN, NDEL1, NDFIP1, PLAA, PLPP3, PPP1R14C, S1PR2, SCD5, SEH1L, SFTPA2, ST18, SYT8, THY1, TNFRSF8, TNFSF13, TRADD, TRAF6, TTN, TYK2, ULK2, VAMP3
Column: bt-30-1-98-supple2.xlsx-GO_BP-Unnamed_1575

Genes (37): ACVR2B, AIM2, CAMK2B, CCNL2, CCT3, CD27, CD4, CD74, DGAT1, EIF3H, ELOVL7, F2RL3, FBXL20, FOXP2, GBF1, GDF5, GPRASP3, GRAP2, GSDMD, KCNIP4, LACRT, LAMTOR3, MARVELD3, NUP214, PSMD6, RHOXF2B, RPAIN, SEMA3E, SNAP29, SPRY4, TIAM1, TNFRSF4, TNFSF12, TNFSF14, TYRO3, URB1, USP17L24
Column: bt-30-1-98-supple2.xlsx-GO_BP-Unnamed_1576

Genes (38): ACVRL1, ARHGAP28, AXIN1, BMP15, CALM2, CBL, CCNG2, CD81, FOXP2, HDAC9, IKBKG, KLF4, KMT2D, LACRT, LBH, LZTR1, MAP4K4, MBTPS1, MUC16, NDUFAF2, OVOL3, PANK2, PHAF1, POLDIP3, SLC22A6, SOCS1, SYMPK, TIE1, TMEM14B, TNFSF12, TNFSF14, TNFSF9, TOMM70, TSG101, TXN, UBA52, USP17L5, ZC3H11A
Column: bt-30-1-98-supple2.xlsx-GO_BP-Unnamed_1577

Genes (37): AXIN2, BECN1, CADPS2, CAMK2D, CAPN3, CBR1, CCNH, CD164, CDK11A, DDX46, DNAJC30, EIF2AK3, GDF5, GEMIN6, HMGN3, IFITM1, IFT140, KCNH7, KMT2B, LNPK, LPXN, MED25, MTSS2, OVOL3, PDE5A, PGAP1, RECQL5, SRCIN1, STAM, SV2B, TIMP1, TMEM88, TNFSF10, TNFSF12, TWIST1, TXNRD1, UBB
Column: bt-30-1-98-supple2.xlsx-GO_BP-Unnamed_1578

Genes (37): ADAM15, ALX1, ARHGEF5, AXIN1, C1QBP, C7, CABLES2, CAPN3, CBR3, CD80, CDC23, CDC5L, DLG5, DYNLL1, FGF23, FZD4, GRPEL1, H2BC12, HAND2, HDAC4, MAP3K14, NOG, ORMDL1, RAB9A, RIPK2, SF3A2, SLC25A14, SNAP29, SV2A, SYAP1, TNFRSF14, TWIST1, TXK, UBC, VPS25, ZC3H12A, ZNF536
Column: bt-30-1-98-supple2.xlsx-GO_BP-Unnamed_1579

Genes (37): ACTN4, ADAM9, BCLAF1, CBS, CCR2, CD80, CD86, CDK5RAP3, CHST1, CLIC3, CPNE6, CPSF7, CWH43, DYSF, FZD4, FZD7, ITGB1BP1, NDFIP1, NETO1, NHERF1, NKX2-1, NOG, ORMDL3, RBM19, RIPK2, ROCK2, SEH1L, SERPINH1, SNPH, SOCS3, THOC3, TNFRSF4, TNFRSF6B, TNKS, TYRO3, TYROBP, UBE2B
Column: bt-30-1-98-supple2.xlsx-GO_BP-Unnamed_1580

Genes (37): ACP4, ADIPOQ, ATP2C2, AXIN1, CCNT1, CD86, CD9, CUBN, DHRS3, DLGAP5, EIF3C, FADD, FBP2, FZD7, FZD8, KIF18A, LZTS3, MAPK8IP1, MKKS, NAA60, NCR2, NR2E1, PAN2, PAXBP1, PKD2L1, PRAMEF14, SARNP, SERPINB7, SPX, TARS2, TNFRSF14, TRIM5, TXK, UBA52, UBB, UBE2N, WNT5B
Column: bt-30-1-98-supple2.xlsx-GO_BP-Unnamed_1581

Genes (37): ATP6V1E2, ATP6V1F, AXIN2, CADPS2, CALR, CD36, CHAF1B, COG8, CPTP, EIF3D, FPGT, FZD8, FZD9, GDF5, HAND1, IST1, KAT6A, MFHAS1, NCOA4, NCR1, NRXN1, OXSR1, PIGZ, RAB11A, RBM8A, SERTAD2, SPAG9, TMF1, TNFRSF11A, TNFRSF18, TP53INP1, TRADD, TYROBP, UBB, UBE2V1, UCP1, ZCCHC3
Column: bt-30-1-98-supple2.xlsx-GO_BP-Unnamed_1582

Genes (37): ACVR2B, AIM2, APOL1, ARFGAP2, ATAT1, CALM3, CASP1, CLTCL1, CUL7, EDEM3, EXOG, FADD, FOXQ1, FZD1, GPR68, ITGB1BP1, KCNIP4, MAGED1, MAML1, MAP4K4, MBTPS1, MCU, NCOA3, NHERF1, NRXN2, PEA15, SUCLG2, TMSB4X, TNFRSF10D, TRIM24, TYRO3, TYRP1, UBC, UCHL1, UCP2, WDR1, ZNF622
Column: bt-30-1-98-supple2.xlsx-GO_BP-Unnamed_1583

Genes (38): AAAS, ADIPOQ, ARHGAP24, ARHGEF11, ARRDC1, CAMK4, CASP2, CCNT2, CD33, CDK1, CDYL, CTSF, DNAJB14, EPX, FCN3, FGF18, FLAD1, FXR2, FZD4, HOOK3, KLF4, LY86, OTOF, S1PR4, SLC23A2, SLC7A7, SUCLG1, THRAP3, TNF, TNFRSF10C, TNFRSF18, TNKS2, TYROBP, UBA52, UBE2V1, UCN, UMOD, USP9X
Column: bt-30-1-98-supple2.xlsx-GO_BP-Unnamed_1584

Genes (37): ACTN4, ANKRD53, AXIN2, BCL2L12, BPIFB1, CAMK2A, CDY2A, CLEC6A, CSRP3, FGF17, FZD7, GDF15, GNPAT, GPRC5A, HOMER2, IL27RA, NR1H2, NREP, NRXN1, PARP9, SLC23A1, SLC7A6, SMC1A, SNX3, SUCLA2, TET1, THOC1, TNFAIP1, TNFRSF10B, TNFRSF11A, TRADD, TSLP, UBA52, UBB, UBTF, UVRAG, ZEB2
Column: bt-30-1-98-supple2.xlsx-GO_BP-Unnamed_1585

Genes (38): ADAM19, BAG4, CALM3, CAPN3, CASP4, CD34, CPEB4, DCSTAMP, EDF1, FGF16, FGF19, FZD1, FZD8, GAB2, GALR2, GLRA3, HELB, HOMER1, ITM2B, KCNH6, MAP3K6, NRXN2, ORMDL3, PIAS1, PTBP3, RAB11FIP4, SESN2, SLC13A2, TNFAIP3, TNFRSF10A, TNFRSF10D, TRIP4, UBB, UBC, UCN, UPK3A, VEGFA, ZBTB24
Column: bt-30-1-98-supple2.xlsx-GO_BP-Unnamed_1586

Genes (36): ABTB1, ACTN2, AKAP6, BAG2, CALR, CD9, DIRAS3, DPM1, DUSP16, EIF2AK3, FARP2, FZD4, GALP, GLP2R, INHBE, LZTS2, MED24, NAA10, NR1H2, NRP2, OTOF, RASSF5, RHNO1, RIPK1, RND2, SLC12A6, SYT7, SYTL3, THEMIS2, TNFAIP6, TNFRSF10B, TRPM3, UBC, UBE2L3, USF1, VEGFB
Column: bt-30-1-98-supple2.xlsx-GO_BP-Unnamed_1587

Genes (36): AAAS, ATG5, AXIN2, BAIAP2L2, CASP3, CAV1, CDC5L, CLDN10, COASY, CRADD, DPM2, FZD9, GDF3, GPR37L1, GPR68, GRAP2, INHBE, ITM2A, KCNE2, KIAA0319, LDB2, MOB2, NRP1, RAB34, ROCK2, RPL23, SYTL4, SYVN1, TNFRSF10A, TNP1, TRIM24, UBE2B, UBE2V1, USF1, USF2, VEGFC
Column: bt-30-1-98-supple2.xlsx-GO_BP-Unnamed_1588

Genes (36): BAP1, CASP1, CD14, CD34, CD36, CD40, CER1, CFLAR, CGB7, EFCAB7, EZR, FGF18, GDPD5, GPR61, IFT88, INPP4B, ITCH, LRIG2, MAPK8IP1, NRP1, OR51E2, PARP9, PDHX, RGN, SPOCD1, SUPT7L, SYTL5, TNFSF10, TNFSF11, TNFSF14, TNR, UBE2D3, UBTF, USF2, USH2A, UXS1
Column: bt-30-1-98-supple2.xlsx-GO_BP-Unnamed_1589

Genes (36): ADAM9, AIM2, ARNT2, CAMK2A, CD36, CD40LG, CDC7, CES2, CLRN1, DOC2B, EIF2A, EIF4E2, ELOVL3, FBXO38, FGF16, KDM6A, KSR1, MAGI2, MTMR6, NME5, PABPN1, PKMYT1, PLA2G4C, S1PR2, SCARB1, SESN2, SLC44A4, SLIT2, SYNGAP1, SYTL4, TNFSF10, TNS1, UBE2V2, UCN, VLDLR, ZC3H12A
Column: bt-30-1-98-supple2.xlsx-GO_BP-Unnamed_1590

Genes (35): AARSD1, ADAM23, ATP6V0D1, CALR, CCK, CD44, CDC45, CENPT, DOC2A, IQGAP1, ITCH, KYAT1, LITAF, LONP1, MAP4K4, NPFF, NR1H2, PLA2G6, PLPPR4, PSMF1, RIPK2, RNF10, ROCK2, SOCS2, SOCS6, TAF3, TNFSF8, TOP2B, TRIM11, TRPT1, UCN, UNC119, VDR, VRK1, YIPF5
Column: bt-30-1-98-supple2.xlsx-GO_BP-Unnamed_1591

Genes (33): ACVR1B, ADAM21, ADGRV1, AP3B2, CD33, CD36, CD38, CFLAR, EDC3, FADD, FIG4, FXR1, FZD9, GDF15, GMPS, GPR61, INHBE, KAT2B, KLF4, MAFB, MAP4K4, MYOCD, NDEL1, NRP2, OASL, RNF14, SLC16A6, SPIRE2, TPM1, UCP2, USF1, VEGFA, VRK2
Column: bt-30-1-98-supple2.xlsx-GO_BP-Unnamed_1592

Genes (36): ADAM20, ALDH1A2, ANKRD27, AOC3, APOLD1, ATG10, C3AR1, CALR, CAMK2B, CARTPT, CCN6, CD33, CD34, CD38, CDCA3, CXCL14, DCTN5, FHOD3, HM13, KAT2B, KL, MAGED1, NAPA, NRP1, RGN, SLC16A5, SRPX, STK40, THRAP3, TRIP12, UNG, USF2, VGF, VHL, VTN, WASHC5
Column: bt-30-1-98-supple2.xlsx-GO_BP-Unnamed_1593

Genes (36): ADAM18, ADIPOQ, ALDH1A2, APLN, ATG5, BCAR1, CAMK2B, CAMK2D, CASP2, CASP8, CCN5, CD22, CD84, CDC20, CUL3, DTNBP1, EZR, FXR2, HOMER3, ITCH, MED12, MTMR4, NDEL1, NUBPL, PIP5K1A, PTGES, RGS11, SLC16A4, SOCS1, ST8SIA2, TRAF4, TRIP6, TRPV1, VAV1, VCP, WARS1
Column: bt-30-1-98-supple2.xlsx-GO_BP-Unnamed_1594

Genes (35): ADAM15, ALKBH1, ANKRD13C, ARHGAP44, ATP6V1G1, CASP8, CCN4, CD36, CD38, CER1, DPY30, HOMER1, LATS1, LBH, MED13, NR1D1, NUF2, PER2, PIP5K1B, PTDSS2, RGS9, ROPN1L, SCUBE1, SLC16A3, SLITRK6, TCL1B, TLR10, TRPM2, VAMP8, VAV2, VDR, VIM, VSNL1, WEE1, ZFYVE9
Column: bt-30-1-98-supple2.xlsx-GO_BP-Unnamed_1595

Genes (36): ADAM9, BCAR1, BECN1, CAMK2G, CASP3, CAT, CCK, CCKBR, CD40, CNOT9, CUBN, FNIP1, HDAC3, ITM2C, NLRC5, NR1I3, PIP4K2B, RNF10, RPH3AL, SGPP1, SIGLEC6, SLC39A13, SLIT2, SNX25, SYNJ1, SYT3, TGFBRAP1, TMEM59, TNFRSF11A, TRIM8, TSC2, VCP, VEGFA, VIP, WFS1, WNT1
Column: bt-30-1-98-supple2.xlsx-GO_BP-Unnamed_1596

Genes (35): ADAM7, ALKBH1, BAG3, BOD1, CDC123, CDK5R1, CTR9, FIP1L1, FOXP2, MARCO, MGARP, MYOCD, MYRF, NETO2, NR1D1, NR1H4, P2RX6, PICK1, PLA2G6, POLR3GL, RCC1L, RHNO1, SF3A2, SLA2, SOX13, STK40, STXBP5L, SYNJ2, TNFRSF10B, TSG101, VDAC1, VHL, WDCP, WDR1, WNT5A
Column: bt-30-1-98-supple2.xlsx-GO_BP-Unnamed_1597

Genes (36): ACP4, ACVRL1, ADAMTS12, AKAP4, AKAP7, BRIP1, CCK, CCNB2, CD38, CD40, CD40LG, CDADC1, HYAL2, KCNQ4, LY6G6C, MARVELD1, MED12, NETO1, NR1D2, PHLDA2, PLEKHA8, PPM1F, RIPK2, RNF135, SNX27, SPHK1, SPRTN, TNFRSF10A, VDAC2, VIM, VNN2, WARS1, WDR24, WNT7A, WNT7B, ZNF254
Column: bt-30-1-98-supple2.xlsx-GO_BP-Unnamed_1598

Genes (36): ACSBG2, ACTN2, C5, CARTPT, CCKAR, CCNE2, CD34, CDC42, CDK5R1, CIRSR, CLTCL1, CTR9, FADD, GDF5, KRIT1, L3MBTL2, LLPH, LY6G5C, NHERF1, OBSCN, PLA2G6, POFUT3, RECQL5, SACK1D, SCAMP1, SESTD1, SOCS5, THOC1, TRADD, TRAF7, TRPV1, VDR, VNN1, WAS, WNT10B, WNT7B
Column: bt-30-1-98-supple2.xlsx-GO_BP-Unnamed_1599

Genes (35): ADGRV1, ADIPOQ, ALDH1A2, CAPN1, CCNA2, CD47, CDH1, CGB7, CPTP, DMTF1, DTNBP1, HGS, IL18RAP, ING5, ITM2C, LDB1, LPIN2, MACROH2A1, MAD1L1, MYRF, NCOA3, PSMF1, RAPGEF2, RASAL1, SLC6A5, SNX4, SPHK1, TNFRSF10B, TSPAN14, TUBA1C, VEGFA, VPS4B, WNT1, WNT11, WRN
Column: bt-30-1-98-supple2.xlsx-GO_BP-Unnamed_1600

Genes (35): AKAP5, ARHGEF7, C5AR1, CAPN2, CAPN3, CARD11, CASP10, CCNA1, CD48, CD68, CDH1, CDT1, COX7A2L, DTNBP1, EDEM1, GMFG, HTRA3, IER3, IL18R1, KIRREL2, KMT2D, NEURL1, NR1D1, NRXN1, RAE1, RIPK1, SGPL1, ST6GALNAC5, TNFRSF10A, USP26, VHL, WAS, WNT2, WNT9B, XBP1
Column: bt-30-1-98-supple2.xlsx-GO_BP-Unnamed_1601

Genes (34): ABHD17A, ADAM15, ARHGEF7, CAPN3, CASP8, CCNB1, CD3E, CLOCK, COLEC12, DEFA1B, DYSF, FSCB, GALR2, GEMIN2, GGH, ISG15, NKX6-2, NR0B2, RAB3D, RAPGEF2, RECQL5, SETDB2, SLC5A6, SPHK1, ST18, STXBP5L, SYAP1, SYT12, UNC93B1, VIL1, WNT1, WNT3, XDH, XK
Column: bt-30-1-98-supple2.xlsx-GO_BP-Unnamed_1602

Genes (34): AMN, ATRIP, CALR, CCNK, CFLAR, CYP7B1, FOXN1, GDF15, H4C9, HDAC9, HERPUD1, HMCN1, HTRA3, IKBKE, MTMR2, NLRP12, NR1D1, PHOX2B, PICALM, PUDP, SGPL1, SMDT1, SOX13, TNFRSF14, TWIST1, USP44, VIP, VNN1, WNT2, WNT5A, XRCC1, XRCC5, ZBED3, ZDHHC12
Column: bt-30-1-98-supple2.xlsx-GO_BP-Unnamed_1603

Genes (34): ACTN3, AKAP6, ATAD1, AXIN2, BAP1, BCAR3, CAPN2, CASR, CCK, CCR2, CD38, CD74, CLOCK, COA8, FGF18, FNIP1, HASPIN, KRIT1, LPXN, MADCAM1, MBD2, MYADM, NFE2L3, RIPK2, SLC60A2, SPHK1, SYDE2, TCL1A, TOMM20, TRPV1, WNT5A, WNT6, XRCC3, YES1
Column: bt-30-1-98-supple2.xlsx-GO_BP-Unnamed_1604

Genes (33): ARHGAP12, CACNA1H, CARS1, CD40, COX7A2L, CPNE3, CRPPA, CTR9, EOMES, FADD, FAM161A, FZD9, HM13, HTR3B, IQGAP1, KAT2B, NCOR1, NOS1AP, RAB1B, RASSF4, RNF40, ROCK2, RPF2, SKAP2, SQSTM1, TMEM101, TMEM87B, TTBK1, WFS1, WNT6, WNT7A, XRCC5, YWHAB
Column: bt-30-1-98-supple2.xlsx-GO_BP-Unnamed_1605

Genes (34): CACNA1I, CASP1, CCDC8, CCND2, CD36, CDK1, CXCL14, CYP7B1, ELOVL3, FZD1, LDLRAD4, MAP3K13, MBD4, NCOR2, NDEL1, NRP1, PPP1R1B, PREPL, PROZ, RAB2B, RECK, SART3, SLA2, SLC24A1, SLITRK2, SNAP23, SOCS5, SYMPK, TYRO3, WNT1, WNT10B, WNT7A, YWHAE, ZPR1
Column: bt-30-1-98-supple2.xlsx-GO_BP-Unnamed_1606

Genes (34): ABHD17A, AFAP1L2, ARHGEF2, BRIP1, C2CD5, CCND3, CD59, CDT1, CHST9, FZD4, KYNU, MORF4L2, NAE1, NCK2, NTN1, ONECUT2, PHOX2B, PRDX6, RAB33B, RIOK3, RITA1, SLC16A7, SLK, SQSTM1, SYNGAP1, TRAF7, UBE2B, VPS26A, WDR24, WNT10B, WNT11, WNT5A, YWHAE, ZFP36
Column: bt-30-1-98-supple2.xlsx-GO_BP-Unnamed_1607

Genes (34): ATG4C, CAMKK1, CD40LG, CD68, CD81, CDC16, CDK5R2, CFLAR, COG3, DIAPH3, EPM2AIP1, FNIP1, FZD7, GABBR2, GDF15, GSTO1, HYAL3, IL38, KCNAB3, MARVELD3, MND1, P4HA2, PROK1, SEH1L, TAX1BP1, TNFRSF11A, TRAF7, UMOD, WNT11, WNT3A, WNT7A, WT1, YWHAG, ZFX
Column: bt-30-1-98-supple2.xlsx-GO_BP-Unnamed_1608

Genes (34): ACVR2A, C2CD2L, CAMK2D, CARD11, CCK, CCNA2, CCNE1, CD38, CD44, CLRN1, CLTCL1, CTR9, DCUN1D5, GAL3ST3, HDAC4, HORMAD1, IL18RAP, KCNK16, KDM2B, KRIT1, LRRC14, LTV1, MAP4K4, NR1D1, PSD2, SCRT1, SLC33A1, UCK1, WASL, WNT10B, WT1, XBP1, ZAP70, ZNF16
Column: bt-30-1-98-supple2.xlsx-GO_BP-Unnamed_1609

Genes (33): BAG4, CA2, CCNA1, CCNF, CD4, CDK5R1, CLOCK, EIF2B5, GARNL3, H3C1, HOMER3, IL36R, MAML2, NAV3, NUDT12, OGT, PDIA4, PPM1F, PPP1R3F, PUM1, RAB6C, RASSF2, SERAC1, SETDB1, SF3A2, STK24, SYT15, USP9X, VASP, WNT11, XBP1, YES1, ZFP36
Column: bt-30-1-98-supple2.xlsx-GO_BP-Unnamed_1610

Genes (34): ACTN3, ASAP2, ATP6V1G1, CA7, CAMK2G, CAPN3, CARD19, CARTPT, CCNQ, CD74, CDC5L, CPNE1, EIF4A3, H3C4, HOMER2, IL18R1, MAP3K21, NAV1, NFKBID, PARP9, PHF14, PLA2G6, PLOD3, PREPL, RELL1, SYTL1, TNFSF18, UXT, VAV1, VPS25, WNT9A, XPR1, XRCC5, YY1
Column: bt-30-1-98-supple2.xlsx-GO_BP-Unnamed_1611

Genes (33): AKAP12, ARHGEF7, ATG13, BCAR1, BCL10, BMERB1, BMP15, CA12, CD47, CD79A, CD84, DOC2B, ENDOU, FBXL20, H3C3, IL17RC, IL27RA, ING5, KDM4A, MAP3K12, PLA2G10, PLCZ1, SAPCD2, SBF2, SESN2, TBC1D4, UBL4A, USP44, VAV2, WRN, YES1, YWHAH, ZBED3
Column: bt-30-1-98-supple2.xlsx-GO_BP-Unnamed_1612

Genes (34): AKT1S1, CACNA1A, CARTPT, CASP10, CASR, CCK, CCNB1, CCNG1, CD34, CDC6, COLQ, DDR1, DTNBP1, H3C6, LIMD1, MED25, NR1D1, PCGF6, RAB11B, RAB29, RANBP3, RAPGEF2, RNF144A, SEMA7A, SETD1A, SLC25A21, SNCAIP, SPHK1, STRADA, TLCD3B, VCAM1, WT1, YY1, ZFP36
Column: bt-30-1-98-supple2.xlsx-GO_BP-Unnamed_1613

Genes (34): AFAP1L2, AKT1S1, ANKRD27, ARNT2, ATG10, ATRIP, BCL10, BUD31, CACNA1C, CACNA2D2, CCND2, CD53, CD79B, GDF3, H3C11, HAVCR2, IST1, LACRT, LRP8, MAPK8IP1, MIDN, NCK2, NOG, PICALM, PPFIA2, PUM1, RIN1, SHARPIN, TNFSF18, VCL, VNN1, XBP1, YWHAH, ZIC1
Column: bt-30-1-98-supple2.xlsx-GO_BP-Unnamed_1614

Genes (34): ACOX2, ACVR1, ARPC5L, ATOH8, CACNA1D, CASP8, CCNB1, CCNG2, CD58, CD81, CELSR1, CEP78, CH25H, CLOCK, CRLF1, CXCR4, DAZAP2, DCAF1, GPR174, H3C8, HERC2, NR1H4, ONECUT2, PEX3, PROK1, RBM4B, SPHK1, TMEM101, TSPOAP1, UMODL1, VEGFA, XDH, ZFX, ZIC2
Column: bt-30-1-98-supple2.xlsx-GO_BP-Unnamed_1615

Genes (34): ABRAXAS1, ACOX3, BCL10, BTRC, CCS, CD59, DDO, ENC1, FZD5, G6PC3, H3C12, HDAC9, IER2, IL38, MAP3K21, NFS1, NME5, PHLDB2, PRAM1, PSMF1, RAB1B, RASAL1, RIPOR2, RNF40, RPS6KA5, SNCAIP, TMEM250, TRIM4, VEGFB, WNT3A, XPA, ZIC1, ZIC3, ZNF236
Column: bt-30-1-98-supple2.xlsx-GO_BP-Unnamed_1616

Genes (34): AXIN2, BCL10, CAMK1, CD44, CD63, CDH1, CH25H, CLPP, CTIF, CUL3, FGD3, H3C10, IFITM1, KMT2B, LOXL3, MBD2, MFHAS1, NCK2, NUP155, OTOP2, RHBDD1, RPH3AL, SCG2, SEMA5A, SLC30A1, SLC7A7, SLF1, TMTC1, USP13, VEGFC, XRCC2, ZIC2, ZNF536, ZNF711
Column: bt-30-1-98-supple2.xlsx-GO_BP-Unnamed_1617

Genes (33): BAP1, CACNA1F, CASR, CAT, CCND2, CCRL2, CD68, CNBP, CTR9, H3C2, HDAC4, KEAP1, KYNU, LHX4, LITAF, MAPKAPK3, MKKS, MOB1B, MYLK2, PRC1, PROK1, RNF14, SGIP1, SLC25A2, SLC25A33, SLC38A5, SLC7A6, TOX, UMODL1, VIL1, YBX3, YWHAB, ZIC3
Column: bt-30-1-98-supple2.xlsx-GO_BP-Unnamed_1618

Genes (33): ASH2L, ATP6V1F, BCLAF1, BTRC, CARD11, CDK5R2, CHAF1B, DUSP26, EIF2A, EZR, FAM53B, FATE1, FZD9, GDF15, H4C1, IRS4, MACIR, MAPKAPK2, MICALL1, NCOR1, PDCD2L, PPP1R3E, RASSF2, RB1CC1, RIMS2, SERPINB12, SHANK3, SLC30A2, SYT3, YWHAE, ZGPAT, ZNF24, ZNF711
Column: bt-30-1-98-supple2.xlsx-GO_BP-Unnamed_1619

Genes (33): AGPS, BAG5, CAD, CAMK1, CCND3, CD19, CD68, CD74, CDK1, CLTCL1, CNBP, DNAJC30, DYRK3, EIF4A3, GPR65, H2BC11, H4C4, ITGB1BP1, MATR3, NCOR2, PLA2G6, PYGO2, RAB33B, RAD54L, RGN, SEMA5A, SERPINB11, SLC30A3, TNFSF18, TTBK1, VLDLR, YWHAG, ZSCAN21
Column: bt-30-1-98-supple2.xlsx-GO_BP-Unnamed_1620

Genes (30): ABCG1, AFAP1L2, B3GNT5, CAMKV, CAPG, COG3, DNAJA3, ECRG4, GPR37L1, H4C6, KCNG4, MTMR7, MZF1, NR1D1, PPFIA3, RAPGEF2, SEMA7A, SIGLEC10, SLC30A4, SPAG9, SYDE1, SYVN1, TESPA1, TMEM63A, UQCC2, VPREB1, WNT3A, YWHAH, ZEB2, ZNF24
Column: bt-30-1-98-supple2.xlsx-GO_BP-Unnamed_1621

Genes (33): ARHGAP11B, ASIC3, CACNA2D1, DOCK7, DOK2, DYRK2, DYRK3, ELMO1, GDF3, GPR55, H4C12, IL38, KALRN, KLHL22, LMLN, MAGI2, MAGT1, NR0B2, PDCL3, RAB11FIP3, RASSF5, RIMS2, RPS6KA4, SLC16A3, SOCS5, TBX19, VTN, YWHAZ, ZBTB24, ZCCHC3, ZNF76, ZRSR2, ZSCAN21
Column: bt-30-1-98-supple2.xlsx-GO_BP-Unnamed_1622

Genes (32): ACBD5, ACVR1, AP3B1, ARTN, CACNB2, CAPN3, CD70, CLOCK, FASTKD3, GAB2, H4C11, HAVCR2, HDAC9, HINT2, HVCN1, KCNB2, LPIN2, MAP3K21, MVB12B, MZF1, PJA2, PLEKHN1, RAB11FIP4, RGN, RPS6KA4, RTP3, S1PR2, TRIM15, TRIM66, WAS, ZFP36, ZNF143
Column: bt-30-1-98-supple2.xlsx-GO_BP-Unnamed_1623

Genes (33): ACVR2B, CACNB3, CAPZA1, CARD14, CASQ1, CASQ2, CCNF, CD1D, CD44, DOT1L, DYNLRB2, H4C3, IDI2, LACRT, ORAI3, PCBD2, PGLYRP1, PHACTR2, PPP1R9B, PSMD6, PSTPIP2, PTTG1IP, RAB11FIP3, RSPO3, SAFB2, SCIN, SETDB1, TELO2, THOC5, TRIM15, WNT3, ZBTB16, ZNF76
Column: bt-30-1-98-supple2.xlsx-GO_BP-Unnamed_1624

Genes (32): ACVR1, ALMS1, BRSK1, CARTPT, CASK, CCDC3, CCNB2, CD19, CD68, CDC6, DYNLRB1, FBH1, H3-4, HACD1, JPH4, LZTS2, MAPKAP1, MMGT1, POMK, PSRC1, SLC7A7, SNPH, SOCS3, TNFSF18, TRIL, TSLP, UBE3B, USP34, WNT5A, ZNF143, ZNF148, ZNF16
Column: bt-30-1-98-supple2.xlsx-GO_BP-Unnamed_1625

Genes (33): ADGRE5, BBOX1, BRSK1, CAV1, CCNE2, CD47, CDC20, CLSTN3, CUL3, EFCAB7, H4C8, H4C9, HIP1R, KALRN, KGD4, LACRT, MALL, MAP4K3, OGT, PAPLN, PCGF2, PJA2, RAPGEF2, SLC22A6, SLC7A6, SOCS6, TLN2, TNIP2, USO1, WNT7A, ZBTB16, ZBTB17, ZBTB5
Column: bt-30-1-98-supple2.xlsx-GO_BP-Unnamed_1626

Genes (32): AJUBA, CACNA2D4, CADPS, CASR, CEP57, CXCR4, DOC2B, H4C2, HAP1, KIF14, KLF4, LRAT, MAFB, MAP3K14, MLEC, NAT8, NCOR1, NELFE, PARP9, PDCD5, SCARF1, SEMA7A, SLX4, SNPH, STARD13, TRRAP, USP3, VEZF1, WNT11, ZBTB16, ZDHHC18, ZNF148
Column: bt-30-1-98-supple2.xlsx-GO_BP-Unnamed_1627

Genes (33): ADAMTSL2, ADGRE5, ADTRP, BIRC7, CAPZA2, CDA, CDC25B, CUL4B, DISP1, DOC2A, FGF19, GLYATL1, GPR174, H4C5, HGS, LDB2, MAP3K14, MRI1, NCOR2, NHERF1, OXSR1, RUNX2, SEMA5A, SESN2, SLMAP, SOCS3, SSNA1, TAOK2, WFDC8, XBP1, ZBTB17, ZNF175, ZNF205
Column: bt-30-1-98-supple2.xlsx-GO_BP-Unnamed_1628

Genes (33): BRSK2, CASQ2, CNTNAP1, EIF4A3, FMNL1, H4C13, HAVCR2, HDAC9, HIP1R, IL33, IL38, LDHAL6B, LONP2, MAP3K12, MUL1, NEURL1, NR1H4, NR1I3, NUMB, OTULIN, OXSR1, PICALM, POLDIP3, RGS6, RIMS3, SLC22A8, SLIT2, SPIRE2, TNFSF11, UBE2M, USP7, VEZF1, ZP3
Column: bt-30-1-98-supple2.xlsx-GO_BP-Unnamed_1629

Genes (33): AXIN1, BMF, CALCA, CAT, CCNT1, CCRL2, CD3E, CD81, CLEC2B, COX5A, CUL4A, DHRS3, DYNLL1, FGF19, FNIP1, H4C14, IST1, ITGA8, JPH4, LRP8, MAP3K12, MYOCD, NOA1, NR1H4, PARP10, RAB7A, RIMS3, RNF8, SLC25A12, TAF3, TMSB4Y, YES1, ZNF175
Column: bt-30-1-98-supple2.xlsx-GO_BP-Unnamed_1630

Genes (33): AIMP1, AXIN2, CBL, CCNJL, CDC42, DAP3, DNAJC30, ESAM, FBH1, HDAC4, HIP1R, IKBKG, JAGN1, KL, LDLRAD4, MACIR, MCM8, NR1D2, OGT, OSMR, RAB34, RUNX1, SCRN1, SLC22A14, SLX1B, SOCS5, SPAG9, TLCD3B, TNFSF15, ZEB2, ZNF205, ZNF622, ZXDA
Column: bt-30-1-98-supple2.xlsx-GO_BP-Unnamed_1631

Genes (33): ACP4, ACVR1B, ARHGEF2, BTG2, C2CD2L, CASP8AP2, CASR, CD59, CDC45, CHMP6, CUL3, EIF1AD, G6PC3, GAB2, GPR65, ITCH, MAP4K3, NABP2, OTULIN, PLPP3, PRDM2, PSTPIP1, RBX1, SHANK3, SLC22A13, STPG1, TBC1D10A, THOC1, VAMP8, YWHAE, ZFYVE16, ZNF622, ZP3
Column: bt-30-1-98-supple2.xlsx-GO_BP-Unnamed_1632

Genes (30): C2CD2L, CAPZB, CCNT2, CRACR2A, CUL2, DNAJA3, DUOXA1, EIF4A3, FASTKD1, FMNL3, GPAT3, KCNE2, MAP3K12, MAPKAPK2, MARVELD3, MIXL1, NHERF1, PAX8, PHF14, PPP1R15B, PSMD6, RHBDL1, TMEM38A, TP63, TRIM5, TSPAN10, TTYH2, VAMP4, ZAP70, ZDHHC16
Column: bt-30-1-98-supple2.xlsx-GO_BP-Unnamed_1633

Genes (30): ADIPOQ, CASP8AP2, CD4, CFAP410, CREB3L1, CUL1, CXCR4, DEPDC5, FIZ1, FTMT, FZD5, GPRC5A, HASPIN, IL17RC, LRRK1, LRSAM1, MAGI2, MARS2, NFKBID, PLA2G10, PSMD6, RGN, RUNX3, STX16, TOMM20, TRPM8, UBA3, UQCC2, ZCCHC3, ZXDA
Column: bt-30-1-98-supple2.xlsx-GO_BP-Unnamed_1634

Genes (30): ADTRP, ASPSCR1, BRPF1, CD27, CLDN1, FCHSD2, FZD5, H2BC13, KREMEN1, LRRC14, MASTL, NCOA1, NKD1, NOLC1, NT5C1B, PARD6G, PIP5K1A, PRDM2, PRKRIP1, PYM1, RGN, RNF40, SCRN2, SEMA7A, SFXN1, SLC16A3, STPG1, STX11, SV2A, TRIM25
Column: bt-30-1-98-supple2.xlsx-GO_BP-Unnamed_1635

Genes (30): ARHGAP44, ATP5IF1, C2CD5, CBFB, CD2, CD6, COQ10A, FTO, H2BC15, HAVCR2, HERPUD1, IL33, IMMP2L, KLHL22, LATS1, MRPL45, PARD6B, PAX8, PEAK1, SCG2, SECISBP2, SFXN5, SOX14, STARD13, STX10, SV2B, TRIM26, TSPYL5, UBASH3B, ZFAND2A
Column: bt-30-1-98-supple2.xlsx-GO_BP-Unnamed_1636

Genes (30): ACVRL1, ADAMTSL2, ADGRV1, ADIPOQ, AJUBA, ARHGEF5, BECN1, COLEC11, DIXDC1, ELOVL6, EPM2AIP1, FASTKD3, FZD5, H2BC14, HAVCR2, KCNK6, MAP3K6, NEURL1, NUMB, OBSCN, ORAI1, SARNP, SCGB3A1, SEC11C, SV2A, TMEM259, TUBB6, USP14, WDR1, ZFAND5
Column: bt-30-1-98-supple2.xlsx-GO_BP-Unnamed_1637

Genes (29): AIFM1, ANKRD27, ATAD1, BRPF1, CAMK2N2, CBLB, CD74, CDC20, DLG5, FBH1, GFM2, GGCT, GSTO1, KLF11, MAGI2, MVP, NEK11, NMI, PLAA, PLXNA4, PPP1R16A, PYGO2, RAB6C, SLC25A23, SOCS1, SPSB3, TAF1D, TSLP, ZP3
Column: bt-30-1-98-supple2.xlsx-GO_BP-Unnamed_1638

Genes (29): ARHGEF1, ARHGEF39, CASP8, CCPG1, CD1D, CDC5L, DDR1, DEK, FA2H, FASTKD3, GGNBP2, GRHPR, HOMER3, IL33, LGR5, MED12, NEXN, NR1H4, NSMAF, PDCL3, PDE5A, PIK3R3, RAB2B, SEMA3E, SRSF9, SYAP1, TCF7L1, TTBK1, UNC119
Column: bt-30-1-98-supple2.xlsx-GO_BP-Unnamed_1639

Genes (28): AFAP1L2, ARL6, ATP5IF1, BLTP1, CD80, DSCC1, FASTKD4, GPRASP1, HOMER2, HYAL2, IKBKG, IRX3, MAP4K3, MAPKAPK5, NCK2, NLRP12, NR1H4, PDCD5, PRR5L, PTP4A1, RSAD2, TBC1D4, TMEM109, TNIP2, UBASH3B, USP14, USP6, VAMP8
Column: bt-30-1-98-supple2.xlsx-GO_BP-Unnamed_1640

Genes (29): BECN1, CALCR, CARD11, CARD14, CDC6, CDK10, CGNL1, CXCR4, DDX39B, ELP1, FBXL20, H2BC9, HOMER1, KIF2B, MBTPS1, MYADM, NEURL1, NOG, PPP1R14A, PRAM1, RBX1, RGN, SETD3, SFXN1, SLC39A7, SLFN11, USP6, WDR77, ZNF536
Column: bt-30-1-98-supple2.xlsx-GO_BP-Unnamed_1641

Genes (28): ADM2, AJUBA, AKAP6, ARNT2, CALB1, CBLN1, CD3E, CDC42, CHAC1, CNOT9, CRLF1, DISP1, FKBP6, KMO, LTBP4, MAP4K4, NELFE, NLRP12, PPIL4, RIPOR2, SCG2, SNX4, SYVN1, TJP2, TMSB10, TNIP2, TOMM40L, USP2
Column: bt-30-1-98-supple2.xlsx-GO_BP-Unnamed_1642

Genes (28): ACSS1, AIFM1, AIMP1, ARHGAP19, ARHGEF2, ATG5, CALB2, CAMK1, CCNP, DDX39B, EIF2AK3, FADS2, FGFBP1, HYAL2, IL33R, MADD, PPFIA2, PPP1R9B, RASSF2, RPF2, SEMA3B, SNX3, SYT3, TNIP2, USP10, USP15, ZNF830, ZXDC
Column: bt-30-1-98-supple2.xlsx-GO_BP-Unnamed_1643

Genes (29): CAV1, CD36, CDH1, CYP7B1, EIF4A3, FGF19, GBF1, H2BC17, HAND2, HMGN5, IKBKG, ITGB1BP1, KBTBD8, KCNAB2, MAIP1, MARVELD3, NELFE, OSMR, PLEKHF1, PSCA, RAB7A, RABEP1, SERPINB7, SLFN11, SPATA22, STK24, STX7, TRIM5, USP8
Column: bt-30-1-98-supple2.xlsx-GO_BP-Unnamed_1644

Genes (29): ABCG2, ARHGEF1, ATP13A3, BEX2, CALM1, CCNB3, CD9, CYP4F2, DPP9, H2BC21, MBOAT7, MRPL43, MYLK3, NLRP12, NOL12, NR1I3, PRKRA, PRXL2A, RAB11A, RB1CC1, SH3BP5, SLC12A6, SLC25A27, TBC1D3F, TFEB, TPGS1, TRADD, YBX3, ZXDC
Column: bt-30-1-98-supple2.xlsx-GO_BP-Unnamed_1645

Genes (28): ABHD8, ARHGEF2, BAG6, CAV2, CD3G, DCLK1, DOCK7, GPR37L1, GSTO1, H3C1, HMGN5, LLPH, LRIG2, MAP3K19, MMP28, NR1H4, PAGR1, PDCD5, PSRC1, RGN, RGPD5, ROCK2, SCARB1, SHANK3, SNAP23, SNX4, ST6GAL2, SYDE1
Column: bt-30-1-98-supple2.xlsx-GO_BP-Unnamed_1646

Genes (28): ACCS, ADGRG1, ARHGEF2, CALCA, CAMK1, CDC73, DDX21, GGPS1, H3C4, KNDC1, MAPK8IP1, MTA1, MTA2, NAPG, NR1D2, PLA2G7, PSMD6, RHBDD1, SLC4A7, SNX3, SYNGR3, TFEB, THOC6, TNFSF11, TRIM5, TUBA1C, UQCC2, ZC3H12A
Column: bt-30-1-98-supple2.xlsx-GO_BP-Unnamed_1647

Genes (27): ADIPOR2, CD36, CD4, DBF4B, DEDD, DLG5, FGFBP1, GPT2, H3C3, HMGN5, LATS1, MAGI2, MYLK2, NAA16, NAPA, NEURL1, PAGR1, RAE1, RECK, RIPK1, RIPOR1, RUVBL1, S1PR2, SLC4A8, TSPYL5, ZCCHC3, ZDHHC18
Column: bt-30-1-98-supple2.xlsx-GO_BP-Unnamed_1648

Genes (28): ACTN2, ALPK1, ARHGAP44, BCL2L14, BMP15, CDC73, CDH1, CNOT12, FCMR, FYTTD1, H3C6, HMBOX1, KLF4, MAGED1, NLRP12, NOG, OFD1, PIGO, RASAL1, RIC3, SCARB1, SCARB2, SPAG16, STON2, TMEM67, TNFSF13, TP63, TSPYL5
Column: bt-30-1-98-supple2.xlsx-GO_BP-Unnamed_1649

Genes (27): AIMP1, AURKB, BANF1, CALCA, CD22, CD5L, CDK5RAP3, CEP295, GDF15, GGTLC2, H3C11, HMBOX1, HOOK3, ICE2, JRK, LPAR2, MAPKAPK5, MFN2, NAA16, NOX5, OGT, PMPCB, PSMF1, SCIN, SLF1, TNFSF12, ZNF503
Column: bt-30-1-98-supple2.xlsx-GO_BP-Unnamed_1650

Genes (26): ACY1, ARHGAP25, BAG4, BIRC7, CARD11, CD6, CDK10, CNOT8, DNAL1, FCMR, HMBOX1, ITGB1BP1, KLHL22, LIN7A, MAP3K13, NDNF, PDGFD, POFUT3, ROGDI, RPAIN, SKAP1, TBL1XR1, TMEM259, TNFSF9, TSLP, VPS4B
Column: bt-30-1-98-supple2.xlsx-GO_BP-Unnamed_1651

Genes (27): ADAM9, AIFM1, AKIRIN1, AKR1C3, ARHGEF2, ATP6V1G1, B3GNT9, BRSK1, CALM2, CD84, CDC34, DNER, FYRD1, GLP2R, GMFG, H3C8, ICE2, IL32, KMO, LIN28A, MADD, MAPKAPK5, MTDH, MUL1, POLDIP3, SMC6, SPTLC2
Column: bt-30-1-98-supple2.xlsx-GO_BP-Unnamed_1652

Genes (26): ARRDC4, ATP5MF, CAV1, CD38, DERL3, DRC1, E2F8, H3C12, HDAC3, LAMTOR3, MACROH2A1, MEGF10, MPV17L2, MYO18A, NAA16, NR1H4, PIAS1, PNMA1, PPM1D, RPL23, SRCIN1, STEAP4, TBL1XR1, TNFRSF14, VPS25, VPS37B
Column: bt-30-1-98-supple2.xlsx-GO_BP-Unnamed_1653

Genes (27): ADGRG1, CALCB, CASK, CD4, CDC14B, CDK5R1, CER1, DLG5, EEF1E1, FGF23, FZD3, GDF3, GPAT3, H3C10, LIN28A, MASTL, NDNF, NKX6-2, PDCD5, PITPNM1, PRKRA, RAB11A, RBX1, RPS6KA5, SOCS1, TMEM107, ZNF750
Column: bt-30-1-98-supple2.xlsx-GO_BP-Unnamed_1654

Genes (27): AIMP1, ATP23, CALM3, CAV2, CAV3, CBR4, CD40, CDC42, CDK10, CUL4A, E2F8, ELMO3, H3C2, KLF4, LHX2, LRRFIP1, LRRK1, PDE5A, PNMA1, PROZ, RIPK2, TECR, THOC3, TIPE2, VPS9D1, ZFHX4, ZFYVE19
Column: bt-30-1-98-supple2.xlsx-GO_BP-Unnamed_1655

Genes (27): AIMP2, AURKB, CARF, CAV3, CD40LG, DUSP16, DYNLL1, ENTPD1, FADD, H4C1, IGSF8, LIN28A, MADD, MAEL, MCTP1, MFHAS1, MYOCD, NCOR1, NOG, PARP10, RNF185, SARNP, SYNJ1, THOC1, TNFSF11, ZC3H8, ZNF750
Column: bt-30-1-98-supple2.xlsx-GO_BP-Unnamed_1656

Genes (26): ABCG1, AJUBA, ARHGAP10, CAV1, CD44, CRLF1, FBXO31, H4C4, HGS, HOOK3, HOPX, KCTD17, KDM8, KLF7, MAPKAPK2, MFSD2A, MTDH, NHERF1, PTGES, RIOK3, SQSTM1, TAOK2, TNFSF11, TNKS, ZFHX4, ZFP91
Column: bt-30-1-98-supple2.xlsx-GO_BP-Unnamed_1657

Genes (25): ADIPOQ, BBS10, CARF, CARTPT, CAV2, CER1, ENTPD2, FANK1, FOXN1, GNPAT, H4C6, IRS2, LSM10, MMRN2, MTSS2, NEMF, RPUSD4, SH3BP5L, STC2, TIFA, TNFRSF11A, TP63, VTCN1, ZNF613, ZPR1
Column: bt-30-1-98-supple2.xlsx-GO_BP-Unnamed_1658

Genes (26): AKR1C3, BPIFB1, CALCR, CAV3, CBL, CIAO1, CLCA2, H4C12, HMGA2, IL36R, KDM8, LZTS2, MCM3AP, NCOR1, NPFF, PEAK1, PKP4, RTL10, SLIT2, STK17B, STRADA, TEAD2, TP53I3, TXNDC15, UBXN11, ZDHHC12
Column: bt-30-1-98-supple2.xlsx-GO_BP-Unnamed_1659

Genes (25): ARHGEF5, ATP5IF1, CD14, CDK2AP1, EHMT1, ENTPD6, H4C11, IL18R1, ITGBL1, LAMTOR3, MTMR2, NAF1, NUP85, PALB2, PCSK7, PLCH2, POMGNT2, STK17A, SYVN1, TNFSF11, TP63, TRAF4, TTBK1, VAMP8, ZNF613
Column: bt-30-1-98-supple2.xlsx-GO_BP-Unnamed_1660

Genes (26): AP1S2, BECN1, CAMK1, CD63, CFAP69, DPY30, EFCAB7, ENTPD3, FGF18, FOXP2, FZD3, GPR37L1, H4C3, KCNK5, LPCAT1, MYOCD, NANOG, NLRP12, NUP85, PABPN1, PDE5A, PLPP3, RPS6KA5, SOCS6, TCL1B, TMTC4
Column: bt-30-1-98-supple2.xlsx-GO_BP-Unnamed_1661

Genes (26): ACVRL1, ADM2, AP1G2, ARHGAP18, ATAD5, CALCR, CBLL1, CD83, ELMO3, FANK1, FGF16, FNIP1, HES7, IRS2, KLF4, LAMTOR3, MCM8, MINPP1, NOS1AP, NUMB, PEA15, PPP1R15B, RAMAC, TCL1A, TUBGCP6, WDR20
Column: bt-30-1-98-supple2.xlsx-GO_BP-Unnamed_1662

Genes (25): ALG10, AP1M1, BUB3, CAMK4, CCNB3, CD28, CYBRD1, EIF3A, GLIS2, H4C8, H6PD, IQGAP1, KAT6A, KLF4, LOXL3, MARCO, MOB1B, NANOG, NHERF1, PPM1F, PRR5L, SLIT2, SLTM, SOCS1, TMEM63A
Column: bt-30-1-98-supple2.xlsx-GO_BP-Unnamed_1663

Genes (26): ADIPOQ, ARHGEF5, CAMK2A, CBL, CD163, DYNLL1, GGTLC1, GRHL2, GTPBP1, H4C2, HERC2, HYAL2, HYCC1, KAT6A, LRRCC1, MAPKAPK2, MYOCD, NFKBID, NRP2, NUP85, PDE5A, PIGY, RECQL4, SOCS5, STN1, TCAF1
Column: bt-30-1-98-supple2.xlsx-GO_BP-Unnamed_1664

Paper: PMC8724844 (part 136 of 138)
